Gene lists read by software from the paper's tables and supplementary files (Rummagene). Names were converted to human gene symbols, whatever the organism studied; row order is not kept.

Genes (1246): AARS1, ABAT, ABCE1, ABHD10, ABHD11, ABHD14B, ABRACL, ACAA2, ACAD8, ACADM, ACADS, ACADSB, ACADVL, ACAP1, ACAT1, ACAT2, ACLY, ACO1, ACO2, ACP1, ACP2, ACSF3, ACSL5, ACTB, ACTC1, ACTG1, ACTN1, ACTN4, ACTR2, ACTR3, ACY1, ADAR, ADD1, ADD3, ADH1A, ADH1C, ADH4, ADH5, ADRM1, AFG3L2, AGMAT, AGR2, AGR3, AHCY, AHNAK, AHSA1, AIFM1, AIMP1, AIMP2, AK1, AK2, AK3, AKR1A1, AKR1B10, AKR1C3, AKR1D1, AKR7A2, AKR7A3, ALDH16A1, ALDH18A1, ALDH1A1, ALDH1B1, ALDH2, ALDH3A2, ALDH5A1, ALDH6A1, ALDH7A1, ALDH9A1, ALDOA, ALDOB, ALDOC, ALYREF, ANP32A, ANP32E, ANPEP, ANXA1, ANXA11, ANXA13, ANXA2, ANXA4, ANXA5, ANXA6, ANXA7, AP1G1, AP1M2, APEH, APEX1, API5, APMAP, APOA4, APOC3, APPL1, APRT, ARCN1, ARF4, ARF5, ARHGAP1, ARHGDIA, ARHGEF1, ARPC1A, ARPC1B, ARPC3, ARPC4, ARPC5, ARPC5L, ASAH1, ASL, ATAD3A, ATIC, ATP1A1, ATP1B1, ATP2A2, ATP5F1A, ATP5F1B, ATP5F1C, ATP5F1D, ATP5IF1, ATP5ME, ATP5MF, ATP5MG, ATP5PB, ATP5PD, ATP5PF, ATP5PO, B2M, BANF1, BAX, BCAP31, BCLAF1, BDH1, BDH2, BKGD, BLVRB, BTF3, BUB3, BZW2, C10orf67, C1QBP, CA9, CAD, CALD1, CALR, CAND1, CANX, CAP1, CAPN1, CAPNS1, CAPZA1, CAPZA2, CAPZB, CASP1, CAT, CBLN4, CBR1, CBR3, CBX3, CCAR2, CCDC47, CCK, CCT2, CCT3, CCT4, CCT5, CCT6A, CCT7, CCT8, CD2AP, CD44, CD74, CDC37, CDC42, CDC5L, CDH1, CDH17, CDK5RAP3, CDV3, CERS6, CES1, CES2, CFL1, CHCHD3, CHDH, CHGA, CHID1, CHMP2A, CHMP4B, CIRBP, CKAP4, CKMT1A, CLC, CLCA1, CLDN3, CLIC1, CLINT1, CLTA, CLTC, CLU, CLUH, CMBL, CMPK1, CNDP2, CNN3, CNPY2, COA3, COASY, COL18A1, COL1A1, COL1A2, COL4A1, COL4A2, COL6A1, COL6A2, COL6A3, COPA, COPB1, COPB2, COPE, COPG1, COPZ1, COQ8A, COQ9, CORO1A, CORO1B, CORO1C, COTL1, COX4I1, COX5A, COX5B, COX6B1, COX6C, COX7A2, COXFA4, CPNE1, CPNE3, CPQ, CPS1, CPT1A, CPT2, CROCC, CRYL1, CRYZ, CS, CSE1L, CSK, CSRP1, CST3, CSTB, CTBP1, CTNNA1, CTNNA2, CTNNB1, CTNND1, CTSD, CTSS, CTTN, CUTA, CYB5A, CYB5B, CYB5R3, CYC1, CYCS, CYP2S1, DAD1, DAP, DARS1, DBI, DCD, DCTN2, DCTPP1, DCXR, DDAH1, DDB1, DDC, DDOST, DDRGK1, DDX1, DDX17, DDX21, DDX46, DDX5, DDX6, DECR1, DEFA5, DEFA6, DERA, DERL1, DES, DFFA, DHCR7, DHRS11, DHX15, DHX9, DIABLO, DKC1, DLAT, DLD, DLST, DMBT1, DNAJA3, DNPEP, DNPH1, DPP4, DPY30, DPYSL2, DSG2, DSP, DTYMK, DUT, DYNC1H1, DYNC1I2, EBP, ECH1, ECHS1, ECI1, EDF1, EEF1B2, EEF1D, EEF1E1, EEF1G, EEF2, EFHD2, EFTUD2, EIF1, EIF2S1, EIF3A, EIF3B, EIF3D, EIF3E, EIF3F, EIF3G, EIF3I, EIF3L, EIF3M, EIF4A1, EIF4A2, EIF4A3, EIF4B, EIF4G1, EIF4H, EIF5, EIF5B, ELAVL1, EMILIN1, EML4, ENO1, EPCAM, EPHB2, EPHX1, EPHX2, EPPK1, EPRS1, EPX, ERAP1, ERGIC1, ERH, ERO1A, ERP29, ERP44, ESD, ESYT1, ETF1, ETFA, ETFB, ETHE1, EWSR1, EXOC5, EZR, FABP1, FABP2, FABP5, FAM120A, FAM162A, FAM3B, FARSA, FARSB, FASN, FAU, FBL, FBN1, FBP1, FCGBP, FDPS, FERMT3, FGA, FH, FKBP11, FKBP1A, FKBP2, FKBP3, FKBP4, FLNA, FLNB, FMOD, FN1, FTH1, FTL, FUBP1, FUS, G3BP1, G3BP2, GALK1, GALK2, GALM, GANAB, GAPDH, GART, GATM, GBE1, GC, GCN1, GDI2, GET3, GFM1, GFPT1, GFUS, GHRL, GIGYF2, GIP, GIPC2, GLG1, GLIPR2, GLO1, GLOD4, GLS, GLUD1, GMDS, GMFB, GMPPA, GMPPB, GNB1, GNB2, GOLGA2, GOLM1, GORASP2, GOT1, GOT2, GPA33, GPD1, GPD2, GPI, GPX2, GRHPR, GSDMB, GSR, GSS, GSTK1, GSTM1, GSTM3, GSTO1, GSTP1, GTF2I, GUCA2A, H1-0, H1-10, H1-2, H1-3, H1-4, H1-5, H2AC21, H2BC1, H2BC17, H2BC21, H3C15, H4C1, HACL2, HADH, HADHA, HADHB, HARS1, HBA1, HBB, HDGF, HDHD3, HDHD5, HDLBP, HEBP1, HIBADH, HIBCH, HID1, HIGD2A, HINT1, HINT2, HIP1R, HLA-A, HLA-B, HLA-C, HLA-DRA, HLA-DRB1, HMGA1, HMGB1, HMGB2, HMGCS2, HMGN4, HNRNPA0, HNRNPA1, HNRNPA2B1, HNRNPA3, HNRNPAB, HNRNPC, HNRNPD, HNRNPDL, HNRNPF, HNRNPH1, HNRNPH3, HNRNPK, HNRNPL, HNRNPM, HNRNPR, HNRNPU, HNRNPUL1, HNRNPUL2, HP1BP3, HPRT1, HSD17B10, HSD17B12, HSD17B4, HSD17B8, HSDL2, HSP90AA1, HSP90AB1, HSP90B1, HSPA5, HSPA8, HSPA9, HSPB1, HSPD1, HSPE1, HSPG2, HTATSF1, HYDIN, HYOU1, IARS1, IARS2, IDH1, IDH2, IDH3A, IDH3B, IGFBP2, ILF2, ILF3, IMMT, IMPDH2, IPO5, IQGAP1, ISOC1, ISOC2, ITGA6, ITGB1, ITGB4, ITGB6, ITLN1, ITLN2, IVD, JCHAIN, JPT1, JUP, KARS1, KATNAL2, KCTD12, KGD4, KHDRBS1, KHSRP, KIF5B, KLK12, KPNB1, KPRP, KRT18, KRT2, KYAT3, LAD1, LAMP1, LAP3, LARS1, LASP1, LBR, LDHA, LDHB, LETM1, LGALS3, LGALS3BP, LGALS4, LGALS9, LIMA1, LIN7C, LMAN1, LMAN2, LMNA, LMNB1, LMNB2, LONP1, LRBA, LRPPRC, LRRC47, LRRC59, LSM3, LTA4H, LUC7L2, LUM, LYZ, MACROD1, MACROH2A1, MAGOHB, MAGT1, MAOA, MAP4, MAP7, MAPK1, MAPK1IP1L, MAPK3, MAPRE1, MARCKS, MARCKSL1, MAT2A, MAT2B, MATR3, MCCC1, MCCC2, MCM2, MCM3, MCM4, MCM5, MCM6, MCM7, MCU, MDH1, MDH2, ME2, MGST2, MIF, MISP, MLEC, MMUT, MOGS, MPDU1, MPST, MRPL12, MRPL13, MRPL17, MRPL19, MRPL21, MRPL23, MRPL28, MRPL37, MRPL38, MRPL39, MRPL4, MRPL46, MRPS14, MRPS28, MRPS34, MT-ATP6, MT-CO2, MT-CO3, MT-CYB, MT-ND4, MT-ND5, MTAP, MTCH2, MTDH, MTHFD1, MTPN, MUC13, MUC2, MVP, MYH11, MYH14, MYH9, MYL6, MYO1A, MYO1C, MYO1D, MYO6, NACA, NAMPT, NANS, NAP1L1, NAP1L4, NAPRT, NARS1, NASP, NCLN, NDRG1, NDRG2, NDUFA10, NDUFA12, NDUFA13, NDUFA2, NDUFA6, NDUFA8, NDUFA9, NDUFB1, NDUFB10, NDUFB11, NDUFB4, NDUFB5, NDUFB6, NDUFB8, NDUFB9, NDUFS1, NDUFS2, NDUFS3, NDUFS5, NDUFS6, NDUFS7, NDUFV1, NDUFV2, NEDD8, NHERF1, NIBAN2, NIPSNAP1, NIPSNAP2, NIPSNAP3A, NLN, NME1, NME2, NME3, NNT, NOLC1, NONO, NOP2, NOP56, NOP58, NOS2, NPEPPS, NPM1, NSD3, NSF, NSFL1C, NUCB1, NUCB2, NUCLEOLIN, NUDC, NUDT19, NUDT21, NUMA1, NUP93, OAT, OCIAD1, OGDH, OGN, OLA1, OLFM4, OPA1, OSBP, OTC, OTUB1, P4HB, PA2G4, PABPC1, PABPN1, PAFAH1B2, PAFAH1B3, PAICS, PARK7, PARP1, PARP4, PAXX, PBDC1, PBLD, PCBD1, PCBP1, PCCA, PCCB, PCK2, PCNA, PCSK1, PCSK1N, PDAP1, PDCD4, PDCD5, PDCD6, PDCD6IP, PDE12, PDGFRB, PDHA1, PDHB, PDIA2, PDIA3, PDIA4, PDIA6, PDLIM1, PDLIM5, PDXDC1, PEBP1, PEF1, PFKL, PFN1, PGAM1, PGAM5, PGD, PGK1, PGLS, PGM1, PGM2, PGRMC1, PGRMC2, PHB1, PHB2, PHGDH, PHPT1, PIGR, PITRM1, PKM, PKP2, PKP3, PLA2G2A, PLCB3, PLEC, PLIN3, PLS1, PML, PMPCA, PNP, PNPO, POF1B, POR, POTEE, PPA1, PPA2, PPIA, PPIB, PPIF, PPP1CA, PPP1CB, PPP1R1B, PPP2R1A, PRDX1, PRDX2, PRDX3, PRDX4, PRDX5, PRDX6, PREP, PRG2, PRKAR2A, PRKCSH, PRKDC, PRPF19, PRPF8, PRSS2, PSMA1, PSMA2, PSMA3, PSMA4, PSMA5, PSMA6, PSMB1, PSMB10, PSMB2, PSMB3, PSMB4, PSMB6, PSMB8, PSMB9, PSMC1, PSMC2, PSMC3, PSMC4, PSMC5, PSMC6, PSMD1, PSMD11, PSMD14, PSMD2, PSMD3, PSMD5, PSMD6, PSME1, PSME2, PSME3, PSPC1, PTBP1, PTCD3, PTGR1, PTMA, PYGB, QDPR, RAB10, RAB14, RAB1A, RAB1B, RAB27A, RAB3D, RAB5A, RAB5C, RAB7A, RAB8A, RACK1, RAD23B, RALY, RAN, RANBP1, RARS1, RBBP4, RBBP7, RBM14, RBM3, RBM39, RBM47, RBMX, RBP2, RCC1, RCC2, RCN1, REEP6, REG1A, REG3A, REG4, RER1, RHOT2, RNASE2, RNASE3, RNF213, RNH1, RNPEP, RPA3, RPL10, RPL10A, RPL11, RPL12, RPL13, RPL13A, RPL14, RPL15, RPL17, RPL18, RPL18A, RPL19, RPL21, RPL22, RPL23, RPL23A, RPL24, RPL27, RPL27A, RPL28, RPL29, RPL3, RPL30, RPL31, RPL32, RPL34, RPL35, RPL35A, RPL36, RPL37A, RPL38, RPL4, RPL5, RPL6, RPL7, RPL7A, RPL7L1, RPL8, RPL9, RPLP1, RPLP2, RPN1, RPN2, RPRD1B, RPS10, RPS11, RPS12, RPS13, RPS14, RPS15, RPS15A, RPS16, RPS17, RPS18, RPS19, RPS2, RPS20, RPS21, RPS23, RPS24, RPS25, RPS27, RPS27L, RPS28, RPS29, RPS3, RPS3A, RPS4X, RPS5, RPS6, RPS7, RPS8, RPS9, RPSA, RRBP1, RSL1D1, RTCB, RTRAF, RUVBL1, RUVBL2, S100A10, S100A11, S100A6, SAFB, SAMHD1, SAR1B, SARNP, SART3, SCAMP2, SCCPDH, SCFD1, SCG2, SCG5, SCO1, SCP2, SDHA, SDHB, SEC22B, SEC23B, SEC31A, SEC61A1, SEC61B, SELENBP1, SEPTIN11, SEPTIN7, SEPTIN9, SERBP1, SERPINA1, SERPINB1, SERPINB6, SERPINH1, SETD3, SF1, SF3A1, SF3A2, SF3A3, SF3B2, SF3B3, SFN, SFPQ, SFXN1, SFXN3, SH3BGRL, SH3BGRL3, SHMT1, SHMT2, SI, SLC12A2, SLC25A1, SLC25A10, SLC25A11, SLC25A13, SLC25A24, SLC25A3, SLC25A5, SLC39A14, SLIRP, SMU1, SNAP23, SND1, SNRNP200, SNRNP70, SNRPA, SNRPA1, SNRPB2, SNRPD1, SNRPD2, SNRPD3, SNRPE, SNRPF, SNX2, SNX3, SOD1, SOD2, SORD, SPCS2, SPCS3, SPR, SPTAN1, SPTBN1, SQOR, SRI, SRP14, SRP68, SRPRA, SRPRB, SRRM2, SRRT, SRSF1, SRSF10, SRSF2, SRSF3, SRSF6, SRSF7, SSB, SSBP1, SSR1, SSR3, SSR4, SSRP1, SST, ST6GALNAC1, STARD10, STAT1, STIP1, STMN1, STMN2, STOML2, STT3A, STT3B, SUB1, SUCLG1, SUCLG2, SURF4, SYNCRIP, SYNE2, SYNGR2, TAF15, TAGLN, TAGLN2, TALDO1, TAP1, TAP2, TAPBP, TARDBP, TARS1, TBCA, TBL2, TCP1, TECR, TF, TFAM, TFF3, TFG, TFRC, TGFBI, THRAP3, TIMM13, TKFC, TKT, TLN1, TM9SF2, TM9SF4, TMCO1, TMED10, TMED2, TMED4, TMED7, TMED9, TMEM109, TMEM33, TMEM41B, TMPO, TMSB10, TMSB4X, TMT1A, TMX1, TNPO1, TOLLIP, TOMM20, TOMM22, TOMM40, TOMM70, TPD52, TPI1, TPM1, TPM3, TPM4, TPP1, TPT1, TRA2A, TRA2B, TRAP1, TRIM28, TSN, TSPAN8, TST, TSTD1, TTC38, TTLL12, TTN, TUBA1A, TUBA1B, TUBA4A, TUBB, TUBB3, TUBB4B, TUBB6, TUFM, TWF1, TXN, TXNDC17, TXNDC5, TXNL1, TXNRD1, U2AF2, UBA1, UBAP2L, UBE2V1, UBXN4, UFC1, UFL1, UFM1, UGDH, UGGT1, UGP2, UQCRB, UQCRC1, UQCRC2, UQCRH, UQCRQ, USO1, USP14, USP5, USP7, USP9X, UTS2, VAPA, VAPB, VARS1, VASP, VCL, VCP, VDAC1, VDAC2, VIL1, VIM, VPS26A, VPS35, VPS4B, VTA1, WARS1, WASF2, WDR1, WDR6, XPNPEP1, XPO1, XRCC5, XRCC6, XRN2, YARS1, YBX1, YWHAB, YWHAE, YWHAG, YWHAH, YWHAQ, YWHAZ, ZG16, ZNF207
Column: jci-135-194858-s079.xlsx-M7_all_no_imp-Gene_names; jci-135-194858-s079.xlsx-M8_all_imp-Gene_names; jci-135-194858-s079.xlsx-M10_average-Gene_names

Genes (1310): AARS1, ABAT, ABCE1, ABHD10, ABHD11, ABHD14B, ABRACL, ACAA2, ACAD8, ACADM, ACADS, ACADSB, ACADVL, ACAP1, ACAT1, ACAT2, ACLY, ACO1, ACO2, ACOT1, ACP1, ACP2, ACSF3, ACSL5, ACTA2, ACTB, ACTC1, ACTG1, ACTN1, ACTN4, ACTR2, ACTR3, ACY1, ADAR, ADD1, ADD3, ADH1A, ADH1C, ADH4, ADH5, ADRM1, AFG3L2, AGMAT, AGR2, AGR3, AHCY, AHCYL1, AHNAK, AHSA1, AIFM1, AIMP1, AIMP2, AK1, AK2, AK3, AKR1A1, AKR1B10, AKR1C3, AKR1D1, AKR7A2, AKR7A3, ALDH16A1, ALDH18A1, ALDH1A1, ALDH1B1, ALDH2, ALDH3A2, ALDH5A1, ALDH6A1, ALDH7A1, ALDH9A1, ALDOA, ALDOB, ALDOC, ALYREF, ANP32A, ANP32E, ANPEP, ANXA1, ANXA11, ANXA13, ANXA2, ANXA4, ANXA5, ANXA6, ANXA7, AP1B1, AP1G1, AP1M2, APEH, APEX1, API5, APMAP, APOA4, APOC3, APPL1, APRT, ARCN1, ARF1, ARF4, ARF5, ARHGAP1, ARHGDIA, ARHGEF1, ARPC1A, ARPC1B, ARPC3, ARPC4, ARPC5, ARPC5L, ASAH1, ASL, ATAD3A, ATIC, ATP1A1, ATP1B1, ATP2A2, ATP5F1A, ATP5F1B, ATP5F1C, ATP5F1D, ATP5IF1, ATP5ME, ATP5MF, ATP5MG, ATP5PB, ATP5PD, ATP5PF, ATP5PO, ATP6V1B2, B2M, BANF1, BAX, BCAP31, BCLAF1, BDH1, BDH2, BKGD, BLVRB, BTF3, BUB3, BZW2, C10orf67, C1QBP, CA9, CAD, CALD1, CALR, CAND1, CANX, CAP1, CAPN1, CAPNS1, CAPZA1, CAPZA2, CAPZB, CASP1, CAT, CBLN4, CBR1, CBR3, CBX3, CCAR2, CCDC47, CCK, CCT2, CCT3, CCT4, CCT5, CCT6A, CCT7, CCT8, CD2AP, CD44, CD74, CDC37, CDC42, CDC5L, CDH1, CDH17, CDK5RAP3, CDV3, CERS6, CES1, CES2, CFL1, CHCHD2, CHCHD3, CHD4, CHDH, CHGA, CHID1, CHMP2A, CHMP4B, CIRBP, CKAP4, CKMT1A, CLC, CLCA1, CLDN3, CLIC1, CLINT1, CLTA, CLTC, CLU, CLUH, CMBL, CMPK1, CNDP2, CNN3, CNPY2, COA3, COASY, COL18A1, COL1A1, COL1A2, COL4A1, COL4A2, COL6A1, COL6A2, COL6A3, COPA, COPB1, COPB2, COPE, COPG1, COPZ1, COQ8A, COQ9, CORO1A, CORO1B, CORO1C, COTL1, COX4I1, COX5A, COX5B, COX6B1, COX6C, COX7A2, COXFA4, CPNE1, CPNE3, CPQ, CPS1, CPT1A, CPT2, CROCC, CRYL1, CRYZ, CS, CSE1L, CSK, CSNK2A1, CSRP1, CST3, CSTB, CSTF2, CTBP1, CTNNA1, CTNNA2, CTNNB1, CTNND1, CTSD, CTSS, CTTN, CUTA, CYB5A, CYB5B, CYB5R3, CYC1, CYCS, CYFIP1, CYP2S1, DAD1, DAP, DARS1, DBI, DCD, DCTN2, DCTPP1, DCXR, DDAH1, DDB1, DDC, DDOST, DDRGK1, DDT, DDX1, DDX17, DDX21, DDX39B, DDX3X, DDX46, DDX5, DDX6, DECR1, DEFA5, DEFA6, DERA, DERL1, DES, DFFA, DHCR7, DHRS11, DHX15, DHX9, DIABLO, DKC1, DLAT, DLD, DLST, DMBT1, DNAJA3, DNM2, DNPEP, DNPH1, DPP4, DPY30, DPYSL2, DSG2, DSP, DTYMK, DUT, DYNC1H1, DYNC1I2, DYNLL2, DYNLRB1, EBP, ECH1, ECHS1, ECI1, EDF1, EEF1B2, EEF1D, EEF1E1, EEF1G, EEF2, EFHD2, EFTUD2, EIF1, EIF1AX, EIF2S1, EIF2S3, EIF3A, EIF3B, EIF3C, EIF3D, EIF3E, EIF3F, EIF3G, EIF3I, EIF3L, EIF3M, EIF4A1, EIF4A2, EIF4A3, EIF4B, EIF4G1, EIF4H, EIF5, EIF5A, EIF5B, ELAVL1, EMILIN1, EML4, ENO1, EPCAM, EPHB2, EPHX1, EPHX2, EPPK1, EPRS1, EPX, ERAP1, ERGIC1, ERH, ERLIN1, ERO1A, ERP29, ERP44, ESD, ESYT1, ETF1, ETFA, ETFB, ETHE1, EWSR1, EXOC5, EZR, FABP1, FABP2, FABP5, FAM120A, FAM162A, FAM3B, FARSA, FARSB, FASN, FAU, FBL, FBN1, FBP1, FCGBP, FDPS, FERMT3, FGA, FH, FKBP11, FKBP1A, FKBP2, FKBP3, FKBP4, FLNA, FLNB, FMOD, FN1, FTH1, FTL, FUBP1, FUS, FUT3, G3BP1, G3BP2, GALK1, GALK2, GALM, GANAB, GAPDH, GART, GATM, GBE1, GC, GCN1, GDI2, GET3, GFM1, GFPT1, GFUS, GHRL, GIGYF2, GIP, GIPC2, GLG1, GLIPR2, GLO1, GLOD4, GLS, GLUD1, GMDS, GMFB, GMPPA, GMPPB, GNAI2, GNB1, GNB2, GOLGA2, GOLM1, GORASP2, GOT1, GOT2, GPA33, GPD1, GPD2, GPI, GPX2, GRHPR, GSDMB, GSR, GSS, GSTA1, GSTK1, GSTM1, GSTM3, GSTO1, GSTP1, GTF2I, GUCA2A, H1-0, H1-10, H1-2, H1-3, H1-4, H1-5, H2AC20, H2AC21, H2AC4, H2AZ2, H2BC1, H2BC17, H2BC21, H2BC9, H3C15, H4C1, HACL2, HADH, HADHA, HADHB, HARS1, HBA1, HBB, HDAC1, HDGF, HDHD3, HDHD5, HDLBP, HEBP1, HIBADH, HIBCH, HID1, HIGD2A, HINT1, HINT2, HIP1R, HLA-A, HLA-B, HLA-C, HLA-DRA, HLA-DRB1, HMGA1, HMGB1, HMGB2, HMGCS2, HMGN4, HNRNPA0, HNRNPA1, HNRNPA2B1, HNRNPA3, HNRNPAB, HNRNPC, HNRNPD, HNRNPDL, HNRNPF, HNRNPH1, HNRNPH3, HNRNPK, HNRNPL, HNRNPM, HNRNPR, HNRNPU, HNRNPUL1, HNRNPUL2, HP1BP3, HPRT1, HSD17B10, HSD17B12, HSD17B4, HSD17B8, HSDL2, HSP90AA1, HSP90AB1, HSP90B1, HSPA1B, HSPA5, HSPA6, HSPA8, HSPA9, HSPB1, HSPD1, HSPE1, HSPG2, HTATSF1, HYDIN, HYOU1, IARS1, IARS2, IDH1, IDH2, IDH3A, IDH3B, IGFBP2, ILF2, ILF3, IMMT, IMPDH2, IPO5, IQGAP1, ISOC1, ISOC2, ITGA6, ITGB1, ITGB4, ITGB6, ITLN1, ITLN2, IVD, JCHAIN, JPT1, JUP, KARS1, KATNAL2, KCTD12, KGD4, KHDRBS1, KHSRP, KIF5B, KLK12, KPNB1, KPRP, KRT18, KRT2, KYAT3, LAD1, LAMP1, LAP3, LARS1, LASP1, LBR, LDHA, LDHB, LETM1, LGALS3, LGALS3BP, LGALS4, LGALS9, LIMA1, LIN7C, LMAN1, LMAN2, LMNA, LMNB1, LMNB2, LONP1, LRBA, LRPPRC, LRRC47, LRRC59, LSM3, LTA4H, LUC7L2, LUM, LYZ, MACROD1, MACROH2A1, MAGOHB, MAGT1, MAOA, MAP4, MAP7, MAPK1, MAPK1IP1L, MAPK3, MAPRE1, MARCKS, MARCKSL1, MAT2A, MAT2B, MATR3, MCCC1, MCCC2, MCM2, MCM3, MCM4, MCM5, MCM6, MCM7, MCU, MDH1, MDH2, ME2, MGST2, MIF, MISP, MLEC, MMUT, MOGS, MPDU1, MPST, MRPL12, MRPL13, MRPL17, MRPL19, MRPL21, MRPL23, MRPL28, MRPL37, MRPL38, MRPL39, MRPL4, MRPL46, MRPS14, MRPS28, MRPS34, MT-ATP6, MT-CO2, MT-CO3, MT-CYB, MT-ND4, MT-ND5, MTAP, MTCH2, MTDH, MTHFD1, MTPN, MUC13, MUC2, MVP, MYH11, MYH14, MYH9, MYL12A, MYL6, MYO1A, MYO1C, MYO1D, MYO6, NACA, NAMPT, NANS, NAP1L1, NAP1L4, NAPRT, NARS1, NASP, NCLN, NDRG1, NDRG2, NDUFA10, NDUFA12, NDUFA13, NDUFA2, NDUFA6, NDUFA8, NDUFA9, NDUFB1, NDUFB10, NDUFB11, NDUFB4, NDUFB5, NDUFB6, NDUFB8, NDUFB9, NDUFS1, NDUFS2, NDUFS3, NDUFS5, NDUFS6, NDUFS7, NDUFV1, NDUFV2, NEDD8, NHERF1, NIBAN2, NIPSNAP1, NIPSNAP2, NIPSNAP3A, NLN, NME1, NME2, NME3, NNT, NOLC1, NONO, NOP2, NOP56, NOP58, NOS2, NPEPPS, NPM1, NSD3, NSF, NSFL1C, NUCB1, NUCB2, NUCLEOLIN, NUDC, NUDT19, NUDT21, NUMA1, NUP93, OAT, OCIAD1, OGDH, OGN, OLA1, OLFM4, OPA1, OSBP, OTC, OTUB1, P4HB, PA2G4, PABPC1, PABPN1, PAFAH1B2, PAFAH1B3, PAICS, PARK7, PARP1, PARP4, PAXX, PBDC1, PBLD, PCBD1, PCBP1, PCBP2, PCCA, PCCB, PCK2, PCNA, PCSK1, PCSK1N, PDAP1, PDCD4, PDCD5, PDCD6, PDCD6IP, PDE12, PDGFRB, PDHA1, PDHB, PDIA2, PDIA3, PDIA4, PDIA6, PDLIM1, PDLIM5, PDXDC1, PEBP1, PEF1, PFKL, PFN1, PGAM1, PGAM5, PGD, PGK1, PGLS, PGM1, PGM2, PGRMC1, PGRMC2, PHB1, PHB2, PHGDH, PHPT1, PIGR, PITRM1, PKM, PKP2, PKP3, PLA2G2A, PLCB3, PLEC, PLIN3, PLS1, PML, PMPCA, PNP, PNPO, POF1B, POR, POTEE, PPA1, PPA2, PPIA, PPIB, PPIF, PPP1CA, PPP1CB, PPP1R1B, PPP2CA, PPP2R1A, PRDX1, PRDX2, PRDX3, PRDX4, PRDX5, PRDX6, PREP, PRG2, PRKAR2A, PRKCSH, PRKDC, PRPF19, PRPF8, PRPS2, PRSS2, PSMA1, PSMA2, PSMA3, PSMA4, PSMA5, PSMA6, PSMA7, PSMB1, PSMB10, PSMB2, PSMB3, PSMB4, PSMB6, PSMB8, PSMB9, PSMC1, PSMC2, PSMC3, PSMC4, PSMC5, PSMC6, PSMD1, PSMD11, PSMD14, PSMD2, PSMD3, PSMD5, PSMD6, PSME1, PSME2, PSME3, PSPC1, PTBP1, PTCD3, PTGR1, PTMA, PYGB, QDPR, RAB10, RAB11B, RAB14, RAB1A, RAB1B, RAB27A, RAB2A, RAB3D, RAB5A, RAB5C, RAB6A, RAB7A, RAB8A, RAC2, RACK1, RAD23B, RALY, RAN, RANBP1, RAP1A, RARS1, RBBP4, RBBP7, RBM14, RBM3, RBM39, RBM47, RBMX, RBP2, RCC1, RCC2, RCN1, REEP6, REG1A, REG3A, REG4, RER1, RHOA, RHOT2, RNASE2, RNASE3, RNF213, RNH1, RNPEP, RPA3, RPL10, RPL10A, RPL11, RPL12, RPL13, RPL13A, RPL14, RPL15, RPL17, RPL18, RPL18A, RPL19, RPL21, RPL22, RPL23, RPL23A, RPL24, RPL26, RPL27, RPL27A, RPL28, RPL29, RPL3, RPL30, RPL31, RPL32, RPL34, RPL35, RPL35A, RPL36, RPL36AL, RPL37A, RPL38, RPL4, RPL5, RPL6, RPL7, RPL7A, RPL7L1, RPL8, RPL9, RPLP0, RPLP1, RPLP2, RPN1, RPN2, RPRD1B, RPS10, RPS11, RPS12, RPS13, RPS14, RPS15, RPS15A, RPS16, RPS17, RPS18, RPS19, RPS2, RPS20, RPS21, RPS23, RPS24, RPS25, RPS26, RPS27, RPS27L, RPS28, RPS29, RPS3, RPS3A, RPS4X, RPS5, RPS6, RPS7, RPS8, RPS9, RPSA, RRBP1, RSL1D1, RTCB, RTRAF, RUVBL1, RUVBL2, S100A10, S100A11, S100A6, SAFB, SAMHD1, SAR1B, SARNP, SART3, SCAMP2, SCCPDH, SCFD1, SCG2, SCG5, SCO1, SCP2, SDHA, SDHB, SEC22B, SEC23B, SEC31A, SEC61A1, SEC61B, SELENBP1, SEPTIN11, SEPTIN7, SEPTIN9, SERBP1, SERPINA1, SERPINB1, SERPINB6, SERPINH1, SET, SETD3, SF1, SF3A1, SF3A2, SF3A3, SF3B2, SF3B3, SFN, SFPQ, SFXN1, SFXN3, SH3BGRL, SH3BGRL3, SHMT1, SHMT2, SI, SLC12A2, SLC25A1, SLC25A10, SLC25A11, SLC25A13, SLC25A24, SLC25A3, SLC25A5, SLC25A6, SLC39A14, SLIRP, SMU1, SNAP23, SND1, SNRNP200, SNRNP70, SNRPA, SNRPA1, SNRPB2, SNRPD1, SNRPD2, SNRPD3, SNRPE, SNRPF, SNRPG, SNRPN, SNX2, SNX3, SOD1, SOD2, SORD, SPCS2, SPCS3, SPR, SPTAN1, SPTBN1, SQOR, SRI, SRP14, SRP68, SRPRA, SRPRB, SRRM2, SRRT, SRSF1, SRSF10, SRSF2, SRSF3, SRSF6, SRSF7, SSB, SSBP1, SSR1, SSR3, SSR4, SSRP1, SST, ST13, ST6GALNAC1, STARD10, STAT1, STIP1, STMN1, STMN2, STOML2, STT3A, STT3B, SUB1, SUCLG1, SUCLG2, SULT1A4, SUMO4, SURF4, SYNCRIP, SYNE2, SYNGR2, TAF15, TAGLN, TAGLN2, TALDO1, TAP1, TAP2, TAPBP, TARDBP, TARS1, TBCA, TBL2, TCP1, TECR, TF, TFAM, TFF3, TFG, TFRC, TGFBI, THRAP3, TIAL1, TIMM13, TKFC, TKT, TLN1, TM9SF2, TM9SF4, TMCO1, TMED10, TMED2, TMED4, TMED7, TMED9, TMEM109, TMEM33, TMEM41B, TMPO, TMSB10, TMSB4X, TMT1A, TMX1, TNPO1, TOLLIP, TOMM20, TOMM22, TOMM40, TOMM70, TOP1, TOP2B, TPD52, TPI1, TPM1, TPM3, TPM4, TPP1, TPSAB1, TPT1, TRA2A, TRA2B, TRAP1, TRIM28, TSN, TSPAN8, TST, TSTD1, TTC38, TTLL12, TTN, TUBA1A, TUBA1B, TUBA4A, TUBB, TUBB2A, TUBB3, TUBB4B, TUBB6, TUFM, TWF1, TXN, TXNDC17, TXNDC5, TXNL1, TXNRD1, U2AF2, UBA1, UBA52, UBAP2L, UBE2N, UBE2V1, UBXN4, UFC1, UFL1, UFM1, UGDH, UGGT1, UGP2, UGT2B17, UQCRB, UQCRC1, UQCRC2, UQCRFS1, UQCRH, UQCRQ, USO1, USP14, USP5, USP7, USP9X, UTS2, VAMP3, VAPA, VAPB, VARS1, VASP, VCL, VCP, VDAC1, VDAC2, VIL1, VIM, VPS26A, VPS35, VPS4B, VTA1, WARS1, WASF2, WDR1, WDR6, XPNPEP1, XPO1, XRCC5, XRCC6, XRN2, YARS1, YBX1, YWHAB, YWHAE, YWHAG, YWHAH, YWHAQ, YWHAZ, ZG16, ZNF207
Column: jci-135-194858-s080.xlsx-Sheet1-gene_name

Genes (141): ACAA2, ACADM, ACADS, ACADSB, ACADVL, ACAT1, ACAT2, ACLY, ACOT1, ACSF3, ACSL5, ADH1A, ADH1C, ADH4, ADH5, AGMAT, AKR1B10, AKR1C3, AKR1D1, ALDH1A1, ALDH1B1, ALDH2, ALDH3A2, ALDH5A1, ALDH7A1, ALDH9A1, AP1G1, APOA4, APOC3, ARF1, ASAH1, B2M, BAX, BDH1, BDH2, CALR, CANX, CAT, CBR1, CD44, CD74, CERS6, CHDH, CLC, COTL1, CPNE1, CPNE3, CPS1, CPT1A, CPT2, CRYL1, CTSS, CYP2S1, DBI, DDC, DECR1, DNAJA3, ECH1, ECHS1, ECI1, EPHX2, EPRS1, FABP1, FABP2, FABP5, FASN, FDPS, GAPDH, GOT1, GPD1, GPD2, HADH, HADHA, HADHB, HLA-A, HLA-B, HLA-C, HLA-DRA, HLA-DRB1, HMGCS2, HPRT1, HSD17B12, HSD17B4, HSD17B8, HSP90AA1, HSP90AB1, HSPA6, HSPA8, HSPD1, HSPG2, IDH1, KYAT3, LAMP1, LTA4H, MAOA, MGST2, MIF, MMUT, MTAP, MTPN, NANS, NDUFS6, NOS2, PAFAH1B2, PAFAH1B3, PCCA, PCCB, PCK2, PDGFRB, PDIA3, PLA2G2A, PLCB3, PML, POR, PPP1CA, PPP1CB, PPP2CA, PPP2R1A, PRDX6, PSME1, PSME2, PSME3, PTGR1, RBP2, RNPEP, RPL13A, SCP2, SEC61A1, SLC25A1, SPR, STAT1, SULT1A4, SYNCRIP, TAP1, TAP2, TECR, TXNRD1, UBA52, VAPA, VAPB, YWHAH
Column: jci-135-194858-s081.xlsx-Mapped_proteins-Gene_name

Genes (142): ACAA2, ACADM, ACADS, ACADSB, ACADVL, ACAT1, ACAT2, ACLY, ACOT1, ACSF3, ACSL5, ADH1A, ADH1C, ADH4, ADH5, AGMAT, AKR1B10, AKR1C3, AKR1D1, ALDH1A1, ALDH1B1, ALDH2, ALDH3A2, ALDH5A1, ALDH7A1, ALDH9A1, AP1G1, APOA4, APOC3, ARF1, ASAH1, B2M, BAX, BDH1, BDH2, CALR, CANX, CAT, CBR1, CD44, CD74, CERS6, CHDH, CLC, COTL1, CPNE1, CPNE3, CPS1, CPT1A, CPT2, CRYL1, CTSS, CYP2S1, DBI, DDC, DECR1, DNAJA3, ECH1, ECHS1, ECI1, EPHX2, EPRS1, FABP1, FABP2, FABP5, FASN, FDPS, GAPDH, GOT1, GPD1, GPD2, HADH, HADHA, HADHB, HLA-A, HLA-B, HLA-C, HLA-DRA, HLA-DRB1, HMGCS2, HPRT1, HSD17B12, HSD17B4, HSD17B8, HSP90AA1, HSP90AB1, HSPA6, HSPA8, HSPD1, HSPG2, IDH1, KYAT3, LAMP1, LTA4H, MAOA, MGST2, MIF, MMUT, MTAP, MTPN, NANS, NDUFS6, NOS2, PAFAH1B2, PAFAH1B3, PCCA, PCCB, PCK2, PDGFRB, PDIA3, PLA2G2A, PLCB3, PML, POR, PPP1CA, PPP1CB, PPP2CA, PPP2R1A, PRDX6, PSME1, PSME2, PSME3, PTGR1, RBP2, RNPEP, RPL13A, SCP2, SEC61A1, SLC25A1, SPR, STAT1, SULT1A4, SYNCRIP, TAP1, TAP2, TAPBP, TECR, TXNRD1, UBA52, VAPA, VAPB, YWHAH
Column: jci-135-194858-s081.xlsx-Unique_proteins-Gene_name

Genes (14): ALCAM, CD14, CD19, CD24, CD27, CD34, CD38, CD4, CD44, CD8A, ENTPD1, HLA-DPB1, NCAM1, PTPRC
Column: jci-135-194858-s086.xlsx-Sheet1-24-color_antibody_panel_for_SONY_ID7000

Genes (16): B2M, CD44, DNAJA3, EPRS1, GAPDH, HLA-A, HLA-B, HLA-C, HLA-DRA, HLA-DRB1, NOS2, PML, RPL13A, SEC61A1, STAT1, SYNCRIP
Column: jci-135-194858-s087.xlsx-Fig_2B-Pathway

Genes (19): B2M, CALR, CANX, CD74, CTSS, HLA-A, HLA-C, HLA-DRA, HSP90AA1, HSP90AB1, HSPA6, HSPA8, PDIA3, PSME1, PSME2, PSME3, TAP1, TAP2, TAPBP
Column: jci-135-194858-s087.xlsx-Fig_2B-Pathway_1

Genes (7): AP1G1, B2M, HLA-A, HLA-B, HLA-C, LAMP1, NOS2
Column: jci-135-194858-s087.xlsx-Fig_2B-Pathway_2

Genes (28): ACADM, ACADS, ACADVL, AKR1B10, AKR1C3, APOC3, BDH2, CPS1, CPT1A, CPT2, DECR1, ECH1, ECHS1, ECI1, FABP1, FABP2, FABP5, HADH, HADHA, HADHB, HSD17B4, MMUT, PCCA, PCCB, PPP1CA, PPP1CB, PRDX6, SCP2
Column: jci-135-194858-s087.xlsx-Fig_2C-Pathway

Genes (12): ACADM, ACSL5, APOC3, CPT1A, CPT2, DBI, FABP1, FABP2, FABP5, PCK2, SCP2, UBA52
Column: jci-135-194858-s087.xlsx-Fig_2C-Pathway_1

Genes (9): ADH4, ADH5, AKR1B10, AKR1C3, ALDH1A1, APOA4, APOC3, HSPG2, RBP2
Column: jci-135-194858-s087.xlsx-Fig_2C-Pathway_2

Genes (8): AGR3, CES1, EIF3E, EIF4B, OAT, OLFM4, SLC12A2, SORD
Column: jci-135-194858-s087.xlsx-Supp_Fig_3A-Biton_ISC-I

Genes (25): ACOT1, CD74, GSTM1, PAICS, RPL11, RPL23A, RPL35, RPL35A, RPL36, RPL37A, RPL38, RPLP1, RPS13, RPS14, RPS15A, RPS16, RPS17, RPS19, RPS21, RPS23, RPS24, RPS26, RPS27, RPS28, SHMT1
Column: jci-135-194858-s087.xlsx-Supp_Fig_3A-Biton_ISC-II

Genes (32): CSE1L, DNPH1, DTYMK, EFTUD2, EPHX1, H1-4, H1-5, H2AC4, H2AZ2, H3C15, HMGB2, HMGN4, HNRNPUL1, ILF3, LMNB1, LONP1, NNT, NOS2, NUDC, NUDT21, PCK2, PRDX4, RCC2, SNRPD1, SRRT, SSRP1, STMN1, TMPO, TUBA1B, TUBB, U2AF2, VARS1
Column: jci-135-194858-s087.xlsx-Supp_Fig_3A-Biton_ISC-III

Paper: PMC12520675
